Paper: PMC6054724
Gene lists read by software from the paper's tables and supplementary files (Rummagene). Names were converted to human gene symbols, whatever the organism studied; row order is not kept.

Column: 13098_2018_Article_359.nxml--Official_gene_symbol
Caption: enriched in Lean-EVs (Table 2), whereas 19 distinct genes were enriched in MetS-EVs (Table **3**)  Insulin signaling-related mRNAs enriched in MetS-EVsNR5A1aMAFBCCNA2SOD3NPY1RITGA2FTLHIST1H1BDHX9PPP1CBHNRNPDHMGB1EIF5BSLC15A1aPARLPSMD14DHFREIF2S1RECQL
Genes (19): PSMD14 ITGA2 NPY1R SOD3 CCNA2 EIF5B EIF2S1 RECQL FTL PPP1CB MAFB DHX9 HNRNPD PARL H1-5 SLC15A1 HMGB1 DHFR NR5A1
